Paper: PMC6438477
Source: Rummagene, which extracts columns of genes from supplementary tables. Genes are given as human symbols even where the study used another organism, and not in the table's order.

Column: pone.0214543.s002.xlsx-Unique_CN_genes_in_HS-Unnamed_5
Caption: of uniquely deleted and duplicated genes in HS and LS lines are shown in **S2 Table**  Lists of uniquely deleted and duplicated genes in HS and LS lines of Japanese quail.(XLSX)  Click here for additional data file
Genes (305): ABCD4 ABCF3 ACKR1 ACOX2 ACR ADAM11 ADAR ADRM1 AGMAT AGRP AKNA ALAD ALG3 ALKBH5 AMT ANAPC13 APEH APH1A AREL1 ARHGAP27 ARHGAP39 ARHGEF11 ARHGEF12 ARMC9 ARNT ASB16 ATP6V0D1 ATP6V1A ATP6V1G1 ATPAF2 B3GNT7 BCAN BCL7B BHLHE40 BICD1 BMP4 BORCS8 BPI BPIFB6 BSN BTK BUD23 CACNG2 CADM3 CAMK2N2 CARMIL3 CASP9 CBFB CCDC102B CCDC43 CD244 CD276 CDC25A CDC42SE1 CDK5R1 CDK5RAP1 CEP63 CERS2 CFAP45 CHMP7 CHRNB2 CLK2 CMKLR1 COL1A1 COPS3 CRABP2 CRTC2 CTRC CTSS DAG1 DBF4B DCST2 DHX30 DISP3 DLGAP2 DNAAF6 DNAJC16 DNAJC30 DRC3 DRG2 DRP2 DUSP23 DYSF ECM1 ECPAS EFHD2 EIF3D EMILIN1 EML4 ENSA ENTPD4 EPHB1 ERBB2 ETV3 EVX1 FAM107A FAM3D FHAD1 FHOD1 FICD FLI1 FMNL1 FOXRED2 FRMPD3 FZD2 G6PC3 GABPB2 GATAD2A GID4 GJC2 GKAP1 GLA GNAO1 GPATCH8 GRB7 GUK1 HAND2 HAPLN2 HAPLN4 HDAC5 HDGF HIP1 HSD11B2 IBA57 IFI30 IGSF9 IKZF3 IL1RAPL1 INKA1 INSRR IRF5 ISCA2 ISG20L2 ISYNA1 ITCH ITGA3 ITPR1 JPH2 JTB KAZALD1 KAZN KCNH5 KIAA1755 KIRREL1 KLHL12 KMT2D KY LAMA5 LBX1 LIN28B LIPH LLGL1 LMF2 LOXL1 LOXL2 LRRC25 LRRC71 LSG1 LSM12 LTBP2 MAP2K5 MAP3K13 MAP3K14 MAP4 MAPRE1 MAPT MAST3 MAU2 MCL1 MED9 MEF2B MEF2D METTL25B MIEN1 MINDY1 MIOX MKS1 MLLT11 MLXIPL MPRIP MPV17L2 MRPL24 MRPL55 MST1 MYO15A MYO1D NAA38 NCAN NCAPH2 NDUFA13 NECTIN1 NES NGB NICN1 NMUR1 NPC2 NPTN NR2C2AP NT5M NTRK1 NUCLEOLIN NUDT15 NUP62CL OAF OCSTAMP OSBPL2 OXSR1 P2RX2 PDK2 PEAR1 PEBP4 PEMT PIK3R2 PINK1 PLA2G3 PLD6 PLEKHM1 PLP1 POLE POLE3 POU2F3 PPCDC PPP1R9B PRCC PRKAG1 PRPS1 PRUNE1 PSMD11 PTPRQ R3HCC1 RAB3A RAI1 RASD1 RDH8 RFXANK RGS3 RHBG RHOBTB2 RNLS RPH3A RPP25 RUNDC3A S100A16 SAMD14 SBF1 SCAMP3 SEMA6C SETDB1 SFXN3 SGCA SH2D2A SHANK3 SHOX SKIC2 SKOR1 SLC13A3 SLC25A39 SLC2A10 SLC36A4 SORCS2 SREBF1 SSBP4 SSR2 STIM1 STX1A STXBP1 SUGP1 SYNDIG1L TAF7L TAGLN2 TARS2 TBL2 TCTA TEX14 TIMM8A TLCD5 TLX1 TM6SF2 TMEM101 TMEM221 TMEM41A TMEM51 TMEM63C TMSB15B TNFRSF13B TNFSF15 TNPO3 TOM1L2 TP53RK TRIM29 TXN2 UBA7 VANGL2 VPS37D VRTN VSIG8 VSX2 VWA5B2 WASF2 WHRN WNT1 WSCD2 YJEFN3 ZCRB1 ZDHHC22

Column: pone.0214543.s002.xlsx-Unique_CN_genes_in_LS-Unnamed_5
Genes (316): AAR2 ABCC3 ACAD8 ACER1 ACSBG2 ACSF3 ACTL9 ACVRL1 ADAMTS10 ADAMTS13 ADAMTS15 ADAMTS8 ADAMTSL2 ADGRB2 ADIPOR2 AGAP1 AJAP1 ALPL AMH ANKRD33 ANKRD40 AP3B2 AP3D1 APRT AQP8 ARAP3 ARHGAP44 ASB18 ASXL2 ATOSB ATP12A ATRN B3GAT1 B4GALT1 BOC BRD3 BRICD5 BTBD18 C2CD3 CACFD1 CACNA1G CACNA2D4 CACNG3 CALML4 CARNS1 CASKIN1 CBFA2T3 CBX1 CCDC180 CCDC27 CDH15 CDKN1A CDT1 CELF5 CENPO CEP104 CFAP52 CHD5 CHRND CHRNG CIDEC CLCF1 CLDN2 CLN6 CLP1 CLUH CMTM7 CNGA2 CNTF COL16A1 COL18A1 COL5A1 COL6A1 COL6A2 COL9A2 CPEB1 CSF3 CSMD2 CTIF CTNNBL1 CTNND1 CTU2 DBH DFFB DIS3L2 DLGAP4 DNAJB13 DNAJB5 DNAJC5 DOT1L DTX4 DUS3L DYM E4F1 ECE1 ECEL1 EIF4G3 ELP3 EPB41L1 ETNK2 FAM163B FAM168A FANCG FBXO21 FBXW10B FBXW8 FCHSD1 FEM1B FKBP5 FOXD2 FOXE1 FOXE3 FSD1 FTCD GALNS GATAD2B GBGT1 GBX2 GLB1L2 GMEB1 GNA11 GOLT1A GPR153 GRAMD1B GRID2IP GTF3C5 HDAC3 HEMGN HSD11B1L ICMT IGSF9B IL17C INSIG1 ITGA10 JAM3 KCNAB2 KCNQ4 KEL KIF3C KPNB1 KSR2 LIG1 LINGO3 LPXN LRRC47 LRTM2 LUC7L3 LZTS1 MCM3AP MEAF6 MED19 MED22 MED24 MEOX2 MICAL1 MKNK2 MLLT1 MLST8 MOB3A MPEG1 MPND MRPL48 MSI2 MTCH1 MUC16 MVD MYMK MYO1F NCAPD3 NCLN NCOA1 NEU3 NFAM1 NFE2L1 NFYC NOS1 NPBWR2 NPEPPS NPHP4 NRBP2 NTM OAZ1 OPRL1 P4HA3 PAAF1 PABPN1L PCBP3 PCDH1 PDE3A PEF1 PEX11B PGP PHF24 PI16 PIEZO1 PIGO PIK3C2B PLEKHA6 PLEKHB1 PLEKHJ1 PMP22 PNOC POFUT2 POLD4 PPME1 PPP1CA PPP1R15B PRKCB PRPF6 PRR22 PRRG3 PRSS56 PSMD3 PTRHD1 RAB44 RAB6A RAD9A RALGDS RALY RAP1GAP RAP1GAP2 RELL2 REN REXO4 RFC5 RFX2 RIMS3 RIPPLY1 RNF166 RNF169 RNF207 RPL22 RPL7A RRP36 RRP7A RTN4RL2 RUNX3 RXRA S1PR4 SAMD10 SARDH SCN3B SERHL2 SERPING1 SF3A2 SHD SKAP1 SLC12A9 SLC19A1 SLC27A3 SLC2A6 SLC5A11 SMAD7 SMAP2 SMPD2 SMTNL1 SNIP1 SNRPE SNX11 SNX19 SOX13 SOX18 SOX2 SPATA20 SPCS2 SPINK4 SRSF3 SSH3 STKLD1 STOML2 SURF1 SURF2 SURF4 SURF6 SYF2 SYTL1 TBKBP1 TEAD3 TEKT3 TESC THRA THYN1 TIMM10 TINAGL1 TMEM222 TMIGD2 TMX2 TP73 TPD52L2 TRAPPC2L TULP1 UCKL1 USP43 VAV2 VCP VPS26B VSTM2L WDR5 WDTC1 XPA XRRA1 YBEY YJU2 YPEL4 YTHDF2 ZBTB7C ZC3H12A ZC3H18 ZDHHC4 ZDHHC5 ZFP91 ZFPM1 ZNF395 ZNF414 ZNF469 ZNF512B
